Source: Rummagene, which extracts columns of genes from supplementary tables. Genes are given as human symbols even where the study used another organism, and not in the table's order.

Genes (25): ANKRD1 AXIN2 CCN1 CCN2 CDH2 CTLA4 CTNNB1 FN1 LATS1 LATS2 LEF1 MITF MLANA NKD1 NOTUM RPL19 SERPINE1 SMAD4 SMAD7 SNAI1 SNAI2 TWIST1 YAP1 ZEB1 ZEB2
Column: LSA-2021-01010_TableS3.docx-0-Target

Paper: PMC8616544
